Paper: PMC8021026
Source: Rummagene, which extracts columns of genes from supplementary tables. Genes are given as human symbols even where the study used another organism, and not in the table's order.

Column: oncotarget-12-686-s002.xlsx-Sheet1-Unnamed_1
Genes (40): MEN1 PTEN RAD51D MSH6 BRCA2 EGFR CBL RET CDC73 RAD51C SMAD4 ATM NF1 BAP1 MYH8 BRIP1 MLH1 HNF1A PMS2 TSC1 RB1 BARD1 PIK3CA EXT2 PTCH1 PDGFRB TSC2 BRCA1 TP53 CDH1 PALB2 APC CHEK2 SMARCB1 AIP NF2 MSH2 PRF1 RAD50 BMPR1A

Column: oncotarget-12-686-s002.xlsx-Sheet1-Unnamed_8
Genes (18): MLH3 PMS2 NTRK1 TP53 BARD1 PTCH1 MSH6 MSH2 PALLD RAD51D BRCA1 PIK3CA MLH1 BRIP1 ELAC2 CHEK2 BRCA2 POLE

Column: oncotarget-12-686-s002.xlsx-Sheet1-Unnamed_13
Genes (31): BRCA2 PALB2 KIT RET ATR RAD51C MLH3 PRF1 BRIP1 ATM MSH2 PPM1D DICER1 RAD50 MLH1 CDC73 BRCA1 PDGFRB WT1 TSC2 POLE PIK3CA EXT2 RAD51D MSH6 PMS2 CDH1 TP53 NF1 BARD1 VHL
